Gene lists read by software from the paper's tables and supplementary files (Rummagene). Names were converted to human gene symbols, whatever the organism studied; row order is not kept.

Genes (12): CDH5 DDR1 DUSP5 ECE1 EDF1 EDN2 EMP1 EMP2 EMP3 EPAS1 KDR LIPG
Column: DataSheet1.pdf-2-Unnamed_0

Paper: PMC12234341
